Paper: PMC2287170
Source: Rummagene, which extracts columns of genes from supplementary tables. Genes are given as human symbols even where the study used another organism, and not in the table's order.

Column: 1471-2164-9-90-S4.xls-Sheet1-LRT_likelihood_ratio_test_statistics_for_the_test_of_positive_selection
Caption: genome were filtered (dataset II). Although the number of genes analyzed was reduced to 1**4**  Additional file 4LRT (likelihood ratio test) statistics for the test of positive selection. Candidate genes under positive selection using branch-site test of positive selection are given with log-likelihood ratio  Click here for file
Genes (96): ACAA2, ADAM2, ADCK2, AGPAT4, AGT, ALS2, AP4M1, B4GALNT1, BRCA2, C4orf17, C5orf22, C6orf163, CASP6, CCDC178, CCDC54, CCDC7, CCDC87, CEP126, CEP95, CFAP184, CFAP91, CHCHD6, CNDP2, COQ9, CROT, CTPS1, DCAF5, DCTN2, DNAJC30, DRC3, EIF2B1, ENAM, FAM135B, FCGR1A, FMO5, FOXRED1, FSIP1, GATB, GBF1, GLRX2, GORAB, GPRC5B, GSS, GUCY1B1, HNRNPLL, IK, KCNAB1, L3MBTL4, LONRF3, LRRC43, MAGEE1, MAL2, MEPCE, MGME1, MRAS, MRO, MUS81, MUTYH, NADSYN1, NEFL, NOA1, NOPCHAP1, NPDC1, ODAD2, OMA1, OXA1L, PARG, PNISR, POLD3, PRKRIP1, PRM1, PXYLP1, RAB11B, RECQL5, RELA, RGS9, RPGRIP1, RTN4R, SLC22A14, SNAPC2, SNTG2, STK40, STRN4, STXBP2, TBC1D5, TCP11L1, TEX15, TMC7, TMEM106B, TMEM237, TUBG2, VARS1, YARS2, ZNF263, ZNF438, ZUP1
